Gene lists read by software from the paper's tables and supplementary files (Rummagene). Names were converted to human gene symbols, whatever the organism studied; row order is not kept.

Genes (10): ANLN ARHGAP11A KIF11 KIF23 RAD50 SMC2 SMC3 SMC4 SMC6 TOP2A
Column: bsr-40-bsr20202346.nxml--Gene_symbol
Caption: arterial hypertension were identified by using cytoHubba, a plug-in of Cytoscape (Figure 4E and **Table 3**)  Features and functional roles of 10 hub genes screened from DEGsSMC4TOP2ASMC2KIF11KIF23ANLNARHGAP11ASMC3SMC6RAD50

Paper: PMC7494994
